Paper: PMC7157600
Source: Rummagene, which extracts columns of genes from supplementary tables. Genes are given as human symbols even where the study used another organism, and not in the table's order.

Column: pathogens-09-00200.nxml--Gene_Symbol
Caption: while their expressions were not significantly modified after stimulation with either S. aureus strains (**Table 3**)  Expression patterns of selected inflammation related genes in BME cells after stimulation with LPS or heat-killed S. aureus strainsIL1αIL1βCCL2CX3CL1CXCL2CXCL3CXCL5CXCL8CXCL9C6CRPM-SAA3.2SAA3PPIA
Genes (10): C6, CXCL3, CXCL9, CXCL2, CX3CL1, CRP, CXCL8, PPIA, CXCL5, CCL2
